Paper: PMC5538552 (part 1 of 2)
Gene lists read by software from the paper's tables and supplementary files (Rummagene). Names were converted to human gene symbols, whatever the organism studied; row order is not kept.

Column: supp_gr.220517.117_Supplemental_Table_S4.xlsx-RT-PCR_primers-Name
Caption: Supplemental Material
Genes (20): MAP2K7, FLNB, CTTN, NDEL1, CLASP1, PTK2B, NF2, EPB41, ABI1, MINDY3, CLSTN1, MPZL1, SLMAP, NF1, KIF21A, PPFIBP1, MYO9B, MYL6, MACF1, UAP1

Column: supp_gr.220517.117_Supplemental_Table_S7.xlsx-chicken_mammal_conserved_peptid-Gene
Caption: Supplemental Material
Genes (19): USP47, DST, MEF2A, PXDN, FEZ2, PALLD, PHYKPL, ATP2B1, AP1B1, FERMT2, LRRFIP1, MEF2D, PPP1R12A, PALM2AKAP2, PPFIBP1, CAMK2A, CLASP1, ASPH, GOLGA2

Column: supp_gr.220517.117_Supplemental_Table_S7.xlsx-chicken_mammal_genes-mammalian_gene
Caption: Supplemental Material
Genes (31): FEZ2, GOLGA2, FERMT2, PXDN, ATP2A2, DNM1L, PALLD, CLASP1, MEF2D, PDLIM5, BLTP1, AP1B1, FHOD3, SCRIB, DENND1A, EPS15L1, MEF2A, PALM2AKAP2, PPFIBP1, LRRFIP1, USP47, KIF1B, PHYKPL, CCDC141, CAMK2A, ANK2, ARHGAP17, DST, ASPH, MYO18A, PPP1R12A

Column: supp_gr.220517.117_Supplemental_Table_S7.xlsx-fly_mammal_genes-mammalian_gene
Caption: Supplemental Material
Genes (21): PPFIA1, CAMSAP1, MBNL2, MACF1, ADD3, WASF1, STRN3, SLC4A4, ATP2B1, BIN1, LMO7, TTN, DST, DTNA, CAMTA1, HEATR5B, ASPH, NCAM1, DUSP3, AFF2, ZNF678

Column: supp_gr.220517.117_Supplemental_Table_S1.xlsx-CELF2_repressed-GeneName
Caption: Supplemental Material
Genes (238): RELCH, LIN7C, SLC38A9, COQ3, RNF146, ZKSCAN3, C14orf39, ZNF618, GPCPD1, DPY19L3, CNPY3, SLC10A7, SEC16A, MYO9A, NABP1, DCAF16, NCOA5, PKD2, QTMAN, IL1RAP, RAB11FIP3, TOM1L2, PXDN, GEMIN7, CRYZ, STIL, USP9Y, KYAT3, MICAL3, PACRGL, DST, DIAPH1, EYA3, IDI1, GGCX, PCNX2, ZNF584, TEX30, FMNL3, SECISBP2L, MBD5, DENND1A, ENTR1, NOD1, NSG1, SENP5, NPHP3, ECT2, TBL1X, UGGT1, HMBOX1, NUDT7, PCMTD1, BIN1, APBB2, TCEA1, ARHGAP11B, TBC1D24, MAP7, WNK2, VLDLR, SIK3, UBR3, SETDB2, GIT2, FAM221A, NCAM1, MPZL1, VPS13C, ARHGAP44, ARHGAP12, RPRD2, PPP1R12A, AGAP3, JMJD1C, FNBP1, B4GALNT1, SAXO6, ZNF195, CELF1, SLC66A2, KIF27, FYN, PTBP2, NF1, KIAA1328, MTMR10, TRAF3, ZNF248, SREK1, PARPBP, CEP95, ATG9A, APP, USP25, ATAD3B, CCDC125, EHMT2, PPFIBP1, POLE2, PARP8, CAPN15, ARID1B, MYO9B, ATP11C, KDM4B, PIEZO1, ZNF678, ABI1, GANAB, ALS2, NF2, SH3YL1, PKD1, PLGRKT, MYL6, ALKBH8, GRK4, FAAP20, RAD1, MARK3, BCAT2, TMTC4, TTC8, TOP6BL, MALT1, PITPNM2, SDCCAG8, MINDY3, SPATS2L, TBC1D31, ZBTB43, MNAT1, FAM13B, PLEKHA4, PLSCR1, BORA, SSH2, MAPT, BCAS3, PTS, TRAPPC12, TEP1, RAI1, LYRM1, TRIM26, MAP2K7, MACF1, ETFRF1, MCTP1, MYO18A, FKBP7, SAR1B, DMTF1, NDEL1, RALGAPA1, MKI67, NFAT5, U2AF1L4, SYNE1, UAP1, BRF1, CSPP1, FBXL4, ZGRF1, BLTP1, FLNB, FLVCR1, PICALM, SMPD4, MTRR, NIN, NEDD1, DOCK7, HPS5, CAPN7, TMEM126A, PPA2, ATF2, PIBF1, MTRES1, ZNF326, CLSTN1, MFF, TRA2A, PPP1R3E, PHC2, TMEM260, CELF2, CCDC92, DNM2, ARHGAP17, ANXA11, EIF4E2, USPL1, RGS12, ZNF138, LSM14B, HGSNAT, RPP40, GRIP1, MFSD8, DELE1, CFAP68, MAGI1, MACROH2A1, MAST2, DNAJC19, ZDHHC2, HIVEP3, GGCT, MPRIP, XPO1, PLEKHM2, TEDC1, CLASP1, PTPRE, LRP8, CTTN, CTNS, RPGRIP1L, METTL26, EPB41, EPB41L1, PHKA2, SLMAP, FNIP1, PTPN4, DYNC1I1, NUP62CL, EPB41L5, INF2, MYEF2, PTK2B, ZMYND8, ATXN7L2, NUMA1, NADSYN1

Column: supp_gr.220517.117_Supplemental_Table_S1.xlsx-CELF2_repressed-EnsemblID
Caption: Supplemental Material
Genes (237): SEC16A, BRF1, ALKBH8, SAR1B, TOP6BL, HMBOX1, ATF2, AGAP3, NF1, MAST2, GEMIN7, MKI67, NPHP3, FAM13B, PIEZO1, ABI1, FLVCR1, PXDN, STIL, PKD1, MINDY3, NUP62CL, ETFRF1, RPGRIP1L, PPP1R12A, NUDT7, BIN1, ATXN7L2, RNF146, PLEKHM2, METTL26, ALS2, PACRGL, MYO9B, XPO1, INF2, CAPN7, MYL6, NUMA1, ZDHHC2, UBR3, TOM1L2, LRP8, GANAB, PPFIBP1, COQ3, ZNF618, RPP40, PTK2B, IL1RAP, MAP2K7, PTPRE, PITPNM2, ZGRF1, PICALM, C14orf39, VLDLR, SMPD4, ZNF584, TBC1D31, DNAJC19, EPB41L5, TBC1D24, DENND1A, PTS, PIBF1, LIN7C, MFSD8, CEP95, GPCPD1, RPRD2, JMJD1C, DOCK7, GRIP1, FBXL4, KYAT3, NADSYN1, TTC8, MTRES1, DYNC1I1, ZNF195, SIK3, NOD1, HIVEP3, BCAT2, CTNS, RELCH, TRA2A, MACROH2A1, MAGI1, MAP7, NDEL1, DPY19L3, CFAP68, TBL1X, ECT2, POLE2, RGS12, MPZL1, MBD5, MALT1, CELF2, CTTN, KIF27, PARPBP, SDCCAG8, ATG9A, FAM221A, MTMR10, APBB2, IDI1, ARHGAP17, FNIP1, CCDC125, CRYZ, GRK4, NCAM1, FLNB, ZNF138, NF2, VPS13C, MCTP1, DIAPH1, NEDD1, CCDC92, DST, MICAL3, CELF1, PLEKHA4, PHKA2, UGGT1, USPL1, EYA3, BORA, NSG1, USP9Y, SLMAP, PCMTD1, SLC10A7, RAI1, ZKSCAN3, PPP1R3E, EPB41, SREK1, ATAD3B, RAD1, TCEA1, B4GALNT1, SPATS2L, SAXO6, FAAP20, CLSTN1, SENP5, SYNE1, PKD2, DNM2, ZMYND8, NABP1, SECISBP2L, WNK2, TMTC4, ANXA11, TEX30, PLGRKT, MTRR, GIT2, GGCT, FKBP7, ARHGAP44, USP25, BCAS3, DCAF16, PLSCR1, ARID1B, U2AF1L4, PTPN4, MYO18A, HPS5, CNPY3, PHC2, EHMT2, DMTF1, CAPN15, MAPT, LSM14B, MNAT1, MPRIP, MARK3, MYO9A, ZNF326, PARP8, BLTP1, LYRM1, EPB41L1, RAB11FIP3, ATP11C, ENTR1, SETDB2, APP, NFAT5, TMEM260, TRAF3, MYEF2, HGSNAT, SLC38A9, CLASP1, PPA2, NCOA5, ZNF678, FYN, GGCX, MFF, ARHGAP12, ZBTB43, UAP1, KDM4B, PTBP2, SH3YL1, KIAA1328, FMNL3, TRAPPC12, QTMAN, DELE1, ZNF248, TMEM126A, CSPP1, EIF4E2, NIN, TEP1, PCNX2, SSH2, TRIM26, TEDC1, RALGAPA1, FNBP1, SLC66A2, MACF1

Column: supp_gr.220517.117_Supplemental_Table_S1.xlsx-CELF2_enhanced-GeneName
Caption: Supplemental Material
Genes (320): PKIG, PPP3CC, NTMT1, DCAKD, LIN7B, METTL22, CYFIP2, DPH7, CEP70, CDC42BPA, ANKFY1, PTGES2, SCML2, MLLT10, TRIM46, MAPK12, DALRD3, MTCL1, RBM41, NDUFAF6, IRF7, CERS4, IL11RA, TTC31, SLC68A1, FAM193B, GPR157, NEURL4, TRIM16, VKORC1L1, AURKA, SLK, ITGAE, ASPM, SHF, MKS1, KIAA0753, SLC30A6, LTBP3, AAAS, SCMH1, ENDOV, TPM2, PPP4R3A, TMEM94, SLC6A6, GOLM2, LLGL2, TMEM120A, PIBF1, SEZ6L2, DHX40, MON1A, PLD3, RAD52, UVSSA, TRIM65, MFGE8, SEC31B, TEX261, PEX5, TMEM116, FAM219B, AHDC1, STAT2, FHOD1, BAG4, ODF2, CDK2, TTLL3, MYO18A, PARP3, ZNF3, BPTF, CEP44, RAB4B, TMEM131, ACIN1, ZC3H4, RABL2A, PLEC, HNRNPL, PAQR6, NME6, PRSS16, MTRF1L, POFUT3, POLM, WDR90, MYNN, HDAC7, LRCH4, NQO2, WDR20, MATR3, RLF, ZNF684, TTLL4, SLC45A3, TAPBP, ADD3, BPHL, UBFD1, AFMID, SLC7A6, CPT1B, FAM13B, MRI1, SRSF6, EFR3A, XRRA1, CDCA3, TFPI, GOLT1B, ZNG1B, IGSF1, DNASE1, RAB11FIP3, PKP4, CPAP, YIPF2, CUL9, PRPF3, LAS1L, YLPM1, USP8, KLHL7, ZNF160, PCNX2, SPAG9, THBS3, PSMG1, NGLY1, HYCC2, SEC31A, SEMA4D, ZNF586, PRPF39, STK36, SCYL1, PARPBP, GDPD5, ABCB9, NEIL2, EMC10, RALGDS, DNAJC19, DNM1L, BCORL1, SCN3A, AP1G2, CDADC1, ENOSF1, CLCN6, LRIF1, PLA2G6, FNTB, ZMIZ2, CASP10, DLST, DNAJC4, EMSY, HSD17B14, MED12, PPP1R12A, CEP83, DPP10, EMID1, PHYKPL, MTERF4, SGCB, TNK2, NT5C2, NADSYN1, SAXO4, HHAT, ARHGAP27, PTAR1, AFF2, MAST3, TOR2A, METTL6, SPEG, ZNF266, TBL1XR1, AKR1A1, SLC35D4, CENPE, FAHD2B, PPP3CB, ZNF789, GEMIN4, LONP2, STRADA, SLC25A45, PPFIA4, FGFR1, KIF23, RRAGB, MRPS10, ZNF384, UBASH3A, ASL, NCOA1, C1orf52, LUC7L, NEK1, MYO15B, PIP5K1C, HES7, POFUT2, FAM76B, NT5M, RBM39, PPFIA1, PABPC1L, PORCN, TMBIM1, THADA, PARL, HDAC10, MACROD1, TRIM5, BIN3, CROCC, VILL, WSB1, NFATC2IP, ACBD5, ADAM15, SLC9A8, OCRL, INTS15, ATP2C1, CDC25B, C18orf21, TANGO2, SIN3B, SIGIRR, OXR1, HNRNPDL, CHEK1, FYN, SLC22A17, PC, PRKAB2, DNAJC5, SCLT1, TMPRSS3, FOXRED2, ZNF263, SENP5, ABCD4, IGF2BP2, ACBD4, R3HDM2, SLC27A1, CHD3, SEH1L, CPLANE2, HAPLN3, MYO5A, REV1, SYTL1, SLC20A2, EXOSC9, MAP3K10, WDR73, SLC37A1, SLC25A29, FANCA, FBXO41, XPO4, OSBP2, MOCS1, MTMR1, ZGRF1, CIAO2A, AUH, NDUFAF7, KLHL42, PHF19, NAA16, SRPK2, APLP2, NAXD, SETD5, SPTAN1, ATXN7, FKBP14, CRAMP1, OPLAH, ARHGAP4, GOLGA2, AVL9, NOD1, CSAD, SRSF10, SLC20A1, BTN3A2, CNEP1R1, GMFG, INTS3, MAP3K4, MMS19, AMBRA1, PRKRIP1, ARID5A, PHF12, ATPAF1, RFFL, CYB5R5, FKTN, HNRNPA1, HROB, SFXN2, DDX46, AK2, SH3BP1, WASF1

Column: supp_gr.220517.117_Supplemental_Table_S1.xlsx-CELF2_enhanced-EnsemblID
Caption: Supplemental Material
Genes (324): SCMH1, ZNF684, SEMA4D, MON1A, FNTB, MYO18A, PPP3CC, CERS4, LLGL2, SPAG9, SETD5, EMSY, TRIM46, NTMT1, SENP5, LAS1L, ENOSF1, TPM2, GOLM2, PSMG1, PPP1R12A, WDR20, POFUT2, PAQR6, CDC25B, REV1, NDUFAF7, AKR1A1, CDCA3, SLC35D4, GMFG, OCRL, SEH1L, WASHC2A, TRIM5, STAT2, RLF, BIN3, PEX5, TRIM16, AURKA, MAP3K10, ABCD4, TMEM131, KLHL42, MAP3K4, SCML2, METTL6, BCORL1, FANCA, BAG4, PC, FAM219B, ARID5A, NME6, C18orf21, SEPTIN2, UBFD1, IL11RA, CPAP, ZNF3, PIBF1, SLC7A6, MED12, INTS3, VKORC1L1, MLLT10, MKS1, CYB5R5, GOLGA2, UVSSA, SLC20A2, SRSF6, ATXN7, TMPRSS3, TTC31, TMEM94, YLPM1, WDR90, SCN3A, RAB11FIP3, PTGES2, GEMIN4, WSB1, SH3BP1, CPT1B, CSAD, CHEK1, TNK2, ABCB9, CYFIP2, C1orf52, NDUFAF6, THADA, HNRNPDL, NQO2, MYNN, MAST3, ZNG1B, SEC31A, SGCB, LONP2, ZNF586, ZNF789, CNEP1R1, MFGE8, CRAMP1, GDPD5, FYN, HNRNPL, LRCH4, ITGAE, ASL, IGSF1, STK36, SLC25A45, SLC25A29, DALRD3, KLHL7, TMEM120A, TTLL3, ADD3, GPR157, LUC7L, PABPC1L, SRSF10, BPTF, NOD1, AFF2, MTRF1L, TMBIM1, EFR3A, MYO5A, PHF12, ZC3H4, VILL, DLST, CDC42BPA, ARHGAP27, HSD17B14, FAM13B, TEX261, THBS3, PKIG, MTCL1, AAAS, NT5C2, DNM1L, NADSYN1, SIN3B, SEPTIN6, CEP70, CLCN6, LRIF1, CDADC1, HDAC7, PLA2G6, RBM41, METTL22, ATP2C1, SLC30A6, TAPBP, MATR3, NGLY1, MRPS10, DNAJC5, DNASE1, CEP83, SRPK2, PHYKPL, DDX46, POLM, PKP4, PLEC, ACIN1, SLC45A3, MYO15B, PRPF3, CHD3, RAB4B, MRI1, ZMIZ2, NEURL4, KIF23, SIGIRR, GOLT1B, PCNX2, DNAJC19, PPP4R3A, FOXRED2, ACBD5, OPLAH, TANGO2, AHDC1, HDAC10, FBXO41, MACROD1, FAM76B, NAA16, SPEG, ZGRF1, IRF7, HROB, STRADA, ARHGAP4, SLC9A8, KIAA0753, PRKAB2, AK2, TRIM65, DPP10, AVL9, MOCS1, CUL9, CROCC, XPO4, SLC27A1, SEZ6L2, NAXD, PORCN, RFFL, ANKFY1, HNRNPA1, ASPM, TFPI, POFUT3, SEC31B, TOR2A, PTAR1, CENPE, NT5M, RABL2A, FKTN, HES7, YIPF2, ACBD4, INTS15, LTBP3, USP8, AUH, EXOSC9, DNAJC4, AMBRA1, ZNF384, HHAT, SLK, CPLANE2, PPFIA1, EMID1, RRAGB, SCLT1, OSBP2, RAD52, SPTAN1, PLD3, CENPX, ADAM15, BPHL, SLC68A1, FKBP14, HAPLN3, CASP10, BTN3A2, LIN7B, SLC22A17, IGF2BP2, PARL, TMEM116, TTLL4, FGFR1, R3HDM2, DCAKD, ENDOV, WASF1, FAM193B, ODF2, CDK2, NFATC2IP, PPP3CB, PIP5K1C, EMC10, PPFIA4, ATPAF1, RALGDS, PARPBP, PARP3, PHF19, DPH7, XRRA1, OXR1, SFXN2, DHX40, WDR73, AP1G2, FAHD2B, NCOA1, NEIL2, FHOD1, PRPF39, MMS19, MTMR1, SLC6A6, HYCC2, RBM39, MAPK12, SAXO4, NEK1, SLC37A1, APLP2, ZNF160, SYTL1, PRKRIP1, ZNF263, AFMID, PRSS16, SCYL1, UBASH3A, SLC20A1, SHF, MTERF4, ZNF266, CIAO2A, TBL1XR1, CEP44

Column: supp_gr.220517.117_Supplemental_Table_S1.xlsx-CELF2_unresponsive-GeneName
Caption: Supplemental Material
Genes (1382): DVL1, ATM, KLC4, EDRF1, MAP2K1, YME1L1, TMEM14C, OSTF1, ALDH18A1, MSI2, FANCD2, WDR70, ZMAT3, SNRNP70, UBAP1, KNOP1, RBBP5, AHDC1, CLASP1, NARS1, CXorf38, MTCH1, NENF, ATF2, ERP44, NUF2, ATP6V1F, IFT38, ALDH3A2, CEP19, RAD17, CTNNBL1, RPS6KA1, KMT2E, KLHDC3, GRK3, PPP3CA, SLC23A3, SNX17, MAN1A1, IPO4, SMC3, MKS1, YARS2, HARS1, KHDRBS1, JAKMIP1, PXK, NLRC5, PWP2, MTR, SLC4A1AP, NOD1, SLC7A5, GLO1, VIPAS39, DGCR2, ANKHD1, FHIP2A, INTS6, NBEAL2, CCDC47, ATOSA, VAV2, KIF16B, LRCH1, PAM, GATC, DCAF15, TMEM63B, PNO1, AGAP2, ATP6V1B2, MFN2, SMS, SSH2, GCN1, DEPDC5, ATRIP, ATAD3A, AARS1, GTSE1, PBRM1, CCDC117, IVNS1ABP, AVL9, RASGRP1, ZNF26, LRPPRC, VPS13D, HACL1, HYOU1, MSN, MYB, EIF3A, FUCA1, GALNT2, EIF4EBP2, TNFSF9, FKBP5, DGAT1, BMAL2, DCUN1D4, RPTOR, ADGRA3, SMIM14, IDH3G, CARM1, NSFL1C, GOLT1B, TBC1D1, CADM4, KCTD5, TM6SF1, DYNC1H1, PUS7, SFT2D2, XRN2, TAF13, NOL4L, USP32, POLR3A, DRG2, MOB1B, IRF2, ZMPSTE24, SUMO2, PEX1, KIF15, TRAPPC8, DNAJA2, CHUK, PRKCQ, ATXN10, CASP9, PAK1IP1, DYNC2LI1, PHKA1, FBXO38, CNPPD1, RB1, TUBA4A, CEP350, TM9SF2, MIS18BP1, VTA1, GRAMD1C, LRSAM1, UBE2L6, ATP2A2, FNDC3A, MAPT, NUDCD1, CTCF, TRAF6, MOV10, STOM, PPP2R2B, STAG1, ADGRE5, SCFD2, MTMR2, RABEP1, SLC1A4, CTDSPL2, TFAM, SMARCAD1, RBM27, FMR1, CTH, CUL1, TRIP11, CHAF1A, GNL3L, SUDS3, ASPHD1, MED17, WDR19, FLT4, PLEKHG2, TRIM44, RPAP2, PTPRD, FCHSD2, DDX46, ILF2, ZNF337, PPARG, DNMT3A, ABCC1, NXPE3, CHCHD3, NEK1, RPS6KB1, AGRN, TMEM120B, CAPZA1, SP100, ATP6V1A, MMAB, UBE4A, PLXNA3, STEEP1, SEC24A, ANKH, HSPA4, ITPKC, QSER1, RPAP3, PYROXD1, BLTP3A, ZFR, AFG3L2, UBR2, GLG1, HSPA4L, MBNL2, SEH1L, RPS4Y1, EXT2, CCDC22, UBOX5, METAP2, REEP3, MYO6, PSPC1, POLH, FRYL, ZC3H15, CYB5R4, ABT1, PPIG, ZC3H11A, DOP1A, MCPH1, FANCA, MALT1, FTSJ1, STAG2, ESD, ZCCHC2, PLEC, PREPL, C1orf159, PIK3R3, DRG1, GSTO1, PRKAB1, STK26, FOXK2, AEBP2, PTP4A1, PIGN, USO1, MTOR, R3HDM1, SNX4, EIF2AK2, WDR62, RABL3, STK39, PTPRC, BCCIP, HAUS7, NLRX1, NT5DC1, RAPGEF6, HELZ, TNRC6B, EP300, DPY19L1, ANKRD50, ZC3H14, CYB5R3, TMEM164, KIF21B, CHPT1, ANXA7, DIP2B, APBB1IP, SLC25A33, DNAJC13, CALM2, PHF19, TUBG1, HSPH1, SUPT20H, MORN4, COX6B1, STK38L, CCDC88A, MPRIP, CERS6, TPCN1, PHF20L1, RANBP10, MAGT1, ARHGEF6, CDK17, PJA2, MICAL3, TCF3, UBE2J1, MAPK7, HEXB, POLA1, PPIP5K1, PCNX3, RMC1, ATP11C, NSUN6, NRF1, RPS6KC1, LONP2, BCAS2, APPBP2, ARMC1, AGTPBP1, CEP250, SPTLC1, UBA2, DIDO1, ACTR3, FYCO1, ADAM9, PPA1, PRPF18, GON4L, USP48, MAP7D3, CUL4A, DOCK10, POGLUT2, RBM19, MAP3K7, KRIT1, NCAPG, HERC3, ZMYM2, WRN, RIF1, NFYA, MPHOSPH9, ARFGEF1, C1orf174, NUP210, RAP1A, PRP4K, CSNK1A1, TCTN3, DAAM1, OSBPL3, CUL2, YPEL1, FAM161A, SPAST, SND1, EMC2, ACTR1B, RNF141, CDC7, EMB, PLEKHA3, GMPS, TRAFD1, CCT2, ASAP2, MYH10, EMC7, GTPBP4, SYNJ1, INO80, SORT1, IREB2, RSAD1, TONSL, GCC2, MYO9A, WDR7, MAPK8, AP2B1, PARP4, TNPO3, USP9X, DHTKD1, TSC2, FBXO5, ERICH5, PNPT1, UBE4B, WDR76, APOO, CEPT1, NMD3, OXSR1, HAUS1, ZMYM4, PCM1, FBXO7, SPACA9, TDRD7, UTRN, KLF12, VPS41, NIPBL, CPSF6, MRPL15, FAM162A, AFF4, DPYD, CISD1, INTS2, ELP1, PANK4, ATP2B4, ZMYND11, SLC35B4, CHORDC1, RBM28, USP38, TBCK, METTL2B, GPSM2, EPS15, CEP85L, BRCA1, CCSER2, USP4, CAMSAP3, SMURF2, GPR108, CNOT10, KPNA4, ASL, PLXNB1, EBNA1BP2, NIPSNAP1, PLXNB2, DPF2, GEMIN2, RELCH, UBA6, MAPK6, PRR14L, REPS1, PDK3, BICRAL, RGL1, SCAMP1, ABHD6, UTP18, IQCE, MED14, KDM5D, SYAP1, MYCBP2, INTS3, CD58, ERLIN1, TAB1, PPFIBP1, VAV1, TACO1, WBP4, EDEM2, SRPRA, TRAK1, HSD17B4, DDB2, TXNRD2, AKIRIN1, FMNL2, CCT4, QTGAL, SCARB1, PREP, APPL1, USP40, UFL1, TP53I11, SH3KBP1, ARRB1, GBF1, IFT56, REV3L, PCIF1, CREBL2, ARHGAP17, VPS13A, BRD10, RPIA, RAD23B, EHMT1, ATG7, SPC25, SNAP29, MAPKAPK3, KIF1B, PAN2, TAOK1, SMCHD1, AREL1, NSF, CEP85, NFKBIL1, AP1M1, TUBGCP6, RFTN1, DYNC2I1, PLEKHM3, NRN1, GGT7, SLC31A2, ZNF738, ZNF791, APOOL, ZRANB1, C19orf47, DDX3X, PRKCI, FOXP1, TMEM41B, GPKOW, AP1B1, MZT1, PACSIN3, GTF2IRD1, TTC27, RRP12, CSGALNACT2, CHAF1B, AGK, SLC27A4, MCM3, ATF7IP2, POLR1B, HERC4, TIMELESS, VPS13C, YES1, CDC40, CLIC1, GRAMD1A, CENPF, METTL25, MAP4, ZBTB40, CCT8, NT5C2, KDM5A, TNNT1, SMARCA1, ZMYM3, ATP6AP2, GK5, SLC71A1, MRS2, SMARCC1, RFC1, CSNK1G3, TTC1, TIGAR, KANSL1, TIAM1, TDP1, SLF2, MRPL30, SRGN, OPTN, DHX40, KDM2B, SMC6, TIMM44, MCF2L2, PHF11, ELP3, SLC25A20, MON2, SUCLG1, ZUP1, SETDB1, MBOAT1, GFPT1, KIF21A, ATN1, ZNF343, PIGK, DIS3, GCNT1, DHX33, ASH2L, SLC25A25, UCHL3, ME2, STYX, AGO1, TOPORS, PARP11, ZCCHC8, PUM3, DCTN4, CENPE, SMARCA5, MEAF6, PARL, SNX13, ITGB3BP, IGF2R, HLA-DRB1, ABHD14A-ACY1, R3HCC1L, UBR5, FAM117A, TMEM245, RRBP1, HNRNPUL1, CDC34, FKBP15, PPP1R9B, EXOC6B, KIFBP, ATG4C, MANBA, XPO6, TNKS, OBSCN, MAN2B2, SYMPK, MAP4K1, TRMT6, SMARCA2, TAF2, HPS1, ITPKB, ATP8B2, DOT1L, TOP2A, ANO6, TESPA1, CDK12, WDR36, CERT1, MTMR4, ZPR1, ABHD18, TDRD3, TTI1, JAKMIP2, ADAM17, SCAPER, KTN1, IK, DCBLD1, SDAD1, MIDEAS, ERCC2, NDC1, MRPL39, MBD3, B4GALNT3, PPP1R8, GCFC2, UNC13B, TTYH3, PRKAR2B, TNKS2, OSGIN2, SCCPDH, TMOD3, HERC1, TAGAP, PSMD3, KNL1, NAA15, CELSR3, EXOSC10, ANO10, CMTR1, USP24, PRDM15, SDHA, CUL9, TCP11L1, APC, TAF4B, VCL, NOL11, ATG2A, PM20D2, SETD1B, PPM1F, HERC2, COG4, ERBIN, CLTC, ACER3, NCAPD3, PSMD5, ZNF563, USP34, BORA, SLC29A4, KCNAB2, FTO, NEDD4, ZNF181, ADNP2, TAP1, MYH9, ZNF700, PDLIM5, PIGB, WDR5, SAV1, LTBP1, ERC1, CENPI, IPO9, GABBR1, ITPR3, STXBP5, ATP11B, PPP1R21, VPS35, TXNL4B, GAPVD1, PPP2R1A, RIC1, USP14, PDPR, ALDH6A1, ZNF554, DNMT1, MGAT5, KIFC1, TMEM43, NSG1, CNOT1, ERI1, KNTC1, HTT, HDAC9, MINK1, PRADC1, NSL1, PRKDC, ZNF770, PRPSAP1, KPNA1, NCAPD2, SSRP1, GPATCH1, SARNP, TRAF7, CERK, ARHGAP21, SH3PXD2A, RNF123, VARS2, ARAP1, PGM2, NOL6, GNG7, TENT4B, RAB3GAP2, TSR1, DLG1, SCFD1, RNF2, ANKRD17, LTA4H, CDCA8, EIF2A, DPP3, ZBTB48, MTMR10, RFK, ADCK2, ZNFX1, F11R, NPHP4, WDR44, CDC42BPA, KIFAP3, TTK, AASDHPPT, TBCE, RFT1, CCNB2, RAB1B, MAD2L2, ARFGEF2, UVRAG, APOL6, EED, CAPG, DR1, APAF1, FBXO11, TBC1D22A, TAGLN2, FBXO9, FHIP1B, PIKFYVE, KLHL12, PIK3C2B, SMURF1, PAPOLG, ANKRD27, RALGPS2, YLPM1, AGAP5, GOT2, DRAM2, GLB1, PEX7, TLN1, EIF2AK4, PAIP1, MRPS18A, RAP1GAP, ESYT2, MRPL46, TXNL1, MTX2, EDEM3, NBAS, TBC1D32, EXTL3, PHACTR4, ITGA6, TPR, EIF2D, MARF1, YBX1, TOM1, CWC27, TXNRD1, MLLT1, MCM10, FAM221A, EZH2, USP49, RUBCNL, PYGL, MAN2A1, IL17RC, SUPT3H, SLC71A2, TTC3, ATF7IP, VAPB, ANKRD28, PLEKHM2, CLMN, CD55, RUSF1, CDK5RAP2, RAD50, RGS2, LPIN1, FAM120A, UPF2, DNAJC10, EXOC2, UBXN7, ACBD5, KIF13B, COMMD9, PLAA, MMADHC, XPO5, ZC3H18, RHOBTB1, CAST, NFKB1, THOC2, UBTF, RAB22A, CEP192, PHIP, OXCT1, ZCCHC7, SEC23A, TRRAP, SLC2A6, FMNL3, SLC36A1, CLIC4, SLK, HSPA9, ATP2B1, ARHGEF2, NME2, FBXO8, PRRC2B, DECR2, CDC42, STK4, TRAPPC11, DYNC2I2, RBM25, DBT, CABLES2, PRMT9, TMPO, UBR1, ETFB, PHKA2, CHD2, LRBA, VPS54, CHURC1-FNTB, ACTR2, MRPL13, RARS1, STK10, STRADB, EXT1, FUNDC1, PLBD2, PHC2, UNC45A, PKP4, ARFGAP1, CDK13, TTC13, HUWE1, BRAP, ITPA, METTL8, ALPK1, CCAR1, PCNX2, FZR1, ARMCX3, RNF216, B3GLCT, NPC2, TOR1AIP2, MACF1, CREB3L2, PDHX, CCDC85C, PRMT3, NUP205, ELMO1, PPP1R12A, REST, PTPRA, RBBP8, PPP3CB, METTL16, GOLGA3, ZNF25, DAZAP1, LCP1, ITSN2, DSG2, ARHGAP42, UTP14A, NUP155, ANKRD13C, TSC1, PLEKHG4, PTPRS, MRPL35, RBM18, KDM6B, DHX29, HACD4, ABRAXAS2, RBBP9, P4HA1, SS18L1, PYGB, BRAT1, RAB28, GCH1, TAF5, FLNB, NCSTN, BBS9, ABCA7, MYO1D, RNPC3, PRDM10, CYTH3, TIMM10B, TUT4, SYCP2, TARS3, FANCM, TGFBR1, SLC18B1, PIP4K2A, STRBP, IQCK, ABHD16A, PIGU, GYS1, RRN3, SUN1, SNRPC, IBTK, DPY19L4, ANXA5, FAM234A, NCKAP1L, XPOT, KMT2A, SPTAN1, ARSK, HNRNPK, DOC2A, QSOX1, SETD1A, MOB4, MCM2, CYB5D2, HSPA5, ARHGEF7, FBXL19, RICTOR, PSIP1, SMG1, FXN, HAUS5, ORC2, FIG4, SNCA, CAD, YEATS2, NMT1, NNT, ARHGAP30, NFX1, GARRE1, VLDLR, ANAPC16, AP3M2, COPS8, EIF4ENIF1, DGKD, RAD18, CBL, PRDM4, PARM1, YTHDC1, SCLT1, ABCC4, TM9SF4, SNRPB2, MFSD1, GPC3, DENND4C, DCUN1D5, NAA30, NAA35, DOCK2, PSAP, COX11, ANXA6, AFF1, ENAH, NDRG3, GMEB1, CCDC186, NCBP1, CARF, SCML2, WASHC4, TRIP12, GOLGA1, BZW2, UHMK1, OSBPL9, USPL1, CHMP5, GEN1, PSMC2, BLTP1, PRKAR1A, JARID2, COG7, TLK2, TAOK3, CFDP1, SNRNP48, CLIP1, ANAPC1, MIER3, EP400, DNAJC16, PTPN11, BTAF1, PGRMC1, PLS3, USP13, IDNK, ANAPC4, EIF4H, HYPK, ACSL1, PELI1, HTATSF1, LARP1B, NUCKS1, EIF4G3, TPX2, ZDHHC18, NARS2, PUM2, COPB1, TPRG1L, TMEM87A, CLCN6, MYBL2, KLHL2, LAS1L, ALYREF, UBE2L3, CAMTA2, SCP2, ALDH5A1, RNF214, RNGTT, LTV1, ARHGAP26, DNAJC1, NUP107, MED23, LRRCC1, GABPA, SEC23B, MRTFA, ZFYVE16, UPF1, RALGDS, PIK3CB, MTHFR, NUBP1, OGT, RNF122, PRPF19, ATP13A3, TUBGCP3, NCKAP1, RANBP9, SNTB1, BKGD, ACP2, PDIA3, VPS26C, ABI1, UNG, C10orf88, ATP1A1, ZMYND8, PHF20, RSBN1, CALU, ISY1, DHX9, EMC10, UTP6, MED1, MIER2, TRAM1, ACTN4, BIRC3, UBR4, PTK2, KDM3B, TRPM7, SRPK1, ATAD2B, ZNF254, SNRPB, NEIL3, PIK3C2A, DGKZ, ZDHHC17, SUCO, ARID1A, MEGF8, SLC4A7, SGF29, SLC35D4, FAF1, PPM1D, JAM3, MTHFD2, FIRRM, IDE, ZWINT, KDM7A, HADHB, HEXA, RANGAP1, ZNF326, GOSR2, RTEL1, WIPI2, BABAM1, NOP58, MLH1, LARS1, CUL4B, ABCB7, EIF3M, XPNPEP3, KIF3A, KANK1, C8orf88, FAM114A2, ATG14, BRIP1, ACLY, NTAQ1, AAGAB, POLR2B, DENND1A, PARP8, NIN, ST7, RPRD1B, MAP4K5, PEX3, FBXO45, SIX5, NOL10, DNLZ, TRIP4, PTDSS1, LRP5, ADPRS, SLC30A9, TSPAN14, TFCP2, UIMC1, STN1, DNAJC3, FASN, SYNE2, CSRP2, YJU2B, BBS12, PSMA6, TTLL1, PPP1R1C, POLR2A, HLTF, ZNF780B, PDCD11, FNIP1, MED4, ITSN1, NPHP3, NFAT5, BAZ1A, MAK16, SCAF4, RNF145, GTF3C1, RCBTB1, GTF2B, SFMBT1, GPHN, UTP4, TBC1D22B, USP25, CBLB, SWI5, INTS8, RFFL, AASS, LIN7C, FIP1L1, BIN1, AGAP6, RASA1, TMEM192, SPATA6, AARS2, CDKAL1, CEP78, SMU1, EML4, STXBP3, NRDC, PHTF2, GRB2, MRPS31, RCC2, SFI1, EPRS1, HCFC1, STARD9, DTL, PRDX4, C2CD3, IRAG2, ACAD10, SPRYD3, NUP133, ARVCF, INTS6L, HSPBAP1, ATRNL1, RIPK1, RCC1, SBNO1, CEP72, TMEM131, DIAPH1, SNX15, POLE4, ABCB10, CSTF2, PSME4, PISD, ERLEC1, DNTTIP1, FIS1, CHEK1, HSF2, CEP120, LIN9, SETD2, EIF5B, ZNF653, RPGR, SLC25A24, HIRA, DZIP3, PKN2, TSLIG2, PSMA2, POLR1A, ERCC3, BRAF, SKIC3, FERRY3, RLF, FYB1, SNAPC3, ERCC4, BPTF, SLC20A2, DARS2, GTF3C3, CRYL1, NEU1, OSBPL2, SGTB, PI4KA, EPHX2, LMTK3, MAPKAPK5, FAABTP, CLK2, PPAT, HK1, CARS1, PLEKHA5, EIF1AX, CDC73, METTL14, SPEN, SPAG9, SRP72, NXF3, ATP7B, WDHD1, TTLL12, PTPRE, KDM1A, PTPN1, RMND1, RAC1, ABCF1
